Source: Rummagene, which extracts columns of genes from supplementary tables. Genes are given as human symbols even where the study used another organism, and not in the table's order.

Genes (142): TRIB3 FZR1 KCTD1 PPM1L KCNMA1 SHARPIN PHKG1 ARID5B PHACTR2 MAFF SLC26A2 HLTF SPRY2 ATG101 NLGN1 PIK3C3 DCLK2 IFT70A ZFY PDK2 C5orf15 KIFC3 PCDH1 CERT1 VPS37D CACNB4 TMCO6 STK40 GTF2IRD1 EGFLAM DLGAP4 KCNG1 ACOT4 PKIA LRRC3 RBM25 KLC2 ZNF768 CD14 FMO5 MAP9 RESF1 FBXO42 SPSB3 PPP1R15A GALM ATP1B1 MEOX2 GUCY1A2 USP9Y ERN1 NXT1 ZNF598 MSC SRSF6 TXNIP SIAH2 LYPD1 SYNDIG1 NUP188 CNIH3 ADD3 CHST2 OGG1 FEM1A CYGB ZMPSTE24 DDX3Y BCKDK GAB2 SRSF2 RAP1GAP2 TWIST1 GPR153 FRS2 THAP7 SLC25A19 CAVIN2 PRRT4 NEMF MXRA5 ALDH1A1 PKN1 ZFAND5 ASPA NHSL1 BORCS7 BCLAF1 PTGFRN THBD CDC34 BTG2 BTBD6 PHYKPL GRK2 OSBPL6 TBCEL UPP1 SACK1G ELMOD2 CUL7 TTC12 A2M PREX2 PRKCE AFAP1 SHB APBA3 ATF3 PDLIM4 TSC22D3 EHHADH SHROOM1 CALD1 NSD2 SLC46A3 PGF KCNMB4 SRSF3 ZNF593 SCAMP5 CAMTA2 RHOBTB1 ZNF205 MGAT2 INTS15 RFNG NCKIPSD RAB3IL1 NR2F2 TRAF4 BCL7B LRRN4CL HSPA6 GLCE ARL4C CD96 SRSF1 TBKBP1 STON1 STK24 NPAS2
Column: mmc2.xlsx-IS_only-Unnamed_3
Caption: Multimedia component 2

Genes (186): ISM1 TRIL GPRC5C SEMA3D RGS20 IL17RC IGF2BP1 TMEM168 CYP19A1 ENPP5 TGFBR1 RAMP1 ACAN CRYAB HAPLN1 MAF GABRE ADAM33 ADGRD1 STON2 SPATA13 IER3IP1 PCMTD2 APOL1 SAA1 FAM111A GRB14 GABRA5 DNASE1L1 SLC16A12 CD40 IL33R RARRES2 ANK3 ZNF83 MET AGFG2 TTC14 ANGPT4 MALT1 ETS2 ITGA3 NTN4 HNRNPA2B1 ENPP4 SIPA1L1 KAZALD1 OLFM2 IL17RE SRSF10 TAFA2 ZNF521 FZD3 TSPAN1 L3MBTL1 LRRC4C TSPO MYCL IGF1 XRCC1 SMPDL3A EPHX2 CD38 TRIM63 HIGD1A COL7A1 TPM2 DAB1 SLC7A2 GLYCTK PFKL IGSF10 RPA2 TCF21 HTRA4 RASL11A TRIOBP POSTN SCRN2 C12orf75 NCKAP5 B4GALT6 HSPB7 SLC35A3 GSN SNRPE LBHD1 KLHL31 KCNAB1 RNPEP PABPN1 LRRC58 KIT ANO4 MYH2 C7 MOXD1 EFS SCUBE3 H4C6 SCN3A POPDC3 TMEM165 CLEC2B FOXC2 SCN9A SFRP4 LEP AVPR1A N4BP2 TMEM119 TMED7 LIN7A RUNX1T1 DYNC1I1 PNMA8B CEP290 ENC1 EPHB3 ZDHHC20 LGI4 TRIM71 SPOCD1 PLXDC2 MICALL1 CD151 ACTG2 CDKN1A OLFML1 CLEC3B OSTN MTUS1 EGFL6 AKAP9 CEMIP ACVR2A GLIS1 FAM171A2 NHLH1 ELMO1 ZNF423 SAMTOR SLCO4C1 SLC24A3 SLC7A13 LRFN4 CRISPLD2 TLR3 AR SRGN TMEM243 TERF1 FMO1 STMN2 TBC1D1 COL12A1 F3 PYGB GPC1 HSPB6 WDR41 HOPX PSPH GPM6B ABCB5 PCDH9 RGS19 IL6 GDI1 RGCC GNG11 SDK1 HNRNPA3 SEPTIN9 CYP7B1 H1-3 SFRP2 IGF2BP3 DUSP2 CERS4 FRAS1 MBNL2 DUSP1 PI15 APOB ZRANB2
Column: mmc2.xlsx-IR_only-Unnamed_3
Caption: Multimedia component 2

Genes (19): CD302 EZR MMP17 PDE3A LARP6 ZNF704 BCL2L1 UTP20 RC3H1 RBMS3 SERPINB9 ASGR1 GADD45A ST6GALNAC2 CD1D IGSF8 EEF1A2 AKR1B1 TCF4
Column: mmc2.xlsx-Co-DEG-human_gene_symbol
Caption: Multimedia component 2

Genes (50): LIN7A SLC16A7 SRSF3 SCCPDH NT5DC1 ACSM3 SAMTOR SRSF6 PABPN1 EPHB6 TSPAN1 TTC12 NDUFC2 RGS19 BORCS7 A2M TMEM106B SRSF2 PI15 MOGAT1 DLAT GSTM3 TERF1 TCF21 ECHDC1 PGAP6 APOL6 MILR1 ASGR1 XRCC1 FLVCR1 NSA2 GLYCTK TMED7 SPOCD1 SLCO4C1 FLNC ACSL5 TF LYSMD2 CD302 TRIM63 GATA2 SERPINB9 RC3H1 P4HA2 F3 EHHADH GABRA5 DIXDC1
Column: mmc1.xlsx-DEG_IFG_NGT-Gene_ID; mmc1.xlsx-DEG_IFG_NGT-Gene_name
Caption: Multimedia component 1

Genes (16): GSTM3 F3 SERPINB9 PABPN1 TF P4HA2 NDUFC2 FLNC EHHADH ASGR1 XRCC1 EPHB6 DLAT GLYCTK GABRA5 ACSL5
Column: mmc1.xlsx-KEGG_IFG_NGT-Genes
Caption: Multimedia component 1

Genes (30): HNRNPA3 RAB40A MAD2L1 IFI44L TRIQK GOLT1B BNC2 TRIM59 ARRDC3 RAP1A LPAR6 AREG CFD IER3IP1 CEP290 HAS1 NICOL1 RBM25 GSDMB ZRANB2 MBNL2 PCSK2 ZNF521 MATR3 CHORDC1 MYH1 HNRNPA2B1 RAB11FIP2 HNRNPA1 SLC16A7
Column: mmc1.xlsx-DEG_IGT_NGT-Gene_ID; mmc1.xlsx-DEG_IGT_NGT-Gene_name
Caption: Multimedia component 1

Genes (6): RIMKLB ECHDC1 A2M PABPN1 MYH1 ST3GAL6
Column: mmc1.xlsx-KEGG_IGT_NGT-Genes
Caption: Multimedia component 1

Genes (355): BAIAP2 RBMS3 NDRG1 PJVK SNTB2 PRICKLE2 MX2 RABGGTA MESP1 ECHDC3 SOCS5 RHOB GPM6B PACS2 ERP44 TGFBR1 PCSK5 HTR2B AVPR1A SRSF3 TMED7 PCDH9 KCNS2 RSRP1 DUSP2 GRB14 MAP7D1 TSPO UBXN8 IL6 SLC26A2 STARD13 TRIL CFAP69 FAM219A TMX3 ANO4 MMP16 TERF1 CD302 CAMK1 TOP6BL ABCB5 FZD1 TMEM119 CYP19A1 HSPB6 DTWD1 ZNF787 ASGR1 TCF4 RAP2A COL11A1 FUS CCN4 PABPN1 CRELD2 ACAP3 ETS1 SLC30A7 PLK2 NDUFS7 SFRP2 ROR2 FBXW5 NCKIPSD ENPP5 CENPE SRGAP1 MBNL2 CCDC80 ANTKMT ABCC9 IL33R ZFC3H1 VMP1 COL12A1 BBLN CNIH1 ATF3 XRCC1 CLPP PARP14 ST6GALNAC2 FRS2 CD1D ZNF593 OLFM2 LARP6 BDH2 SHB CASP3 ACTG2 WDR41 SLC25A10 PRPF39 VPS51 ZMPSTE24 GDF6 CDKN1A STON1 TLR3 MXRA5 SLC35A3 KCNG1 CLN5 CNN3 LMO3 NEMF GLS DNAJC3 YWHAE AGFG2 IGF1 GABRE PCMTD2 TMEM160 LRFN4 CNKSR2 ZNF521 IL1R1 DDB2 EEA1 TBCEL MET ANGPT4 RIN2 FMO1 MACROD1 DLGAP4 GAS1 LYPD1 MALT1 CLTB ZRANB2 B4GALT5 SERPING1 A2M CEP290 STRN4 HNRNPA3 TMEM67 CKB SPTBN2 NCAPH2 SOX4 ELMOD2 LRIG3 ATXN3 HSPH1 FLRT2 SAMTOR AKAP9 ITGA4 ANKRD28 TMEM87B AADAC BCKDK STON2 MARCKS PRKAG2 PLSCR1 DUSP1 HNRNPA2B1 MRPL28 TRIOBP CYP7B1 HIF1A TMED2 CD38 TRIM63 TRMT13 SERPINB9 GMFB NEBL RC3H1 SFRP4 PPM1G RUNX1T1 OSR1 TUBG1 GAB2 GADD45A ALG2 SRSF10 INSYN1 ACAN MICALL1 RARRES2 GTF2IRD1 BMPR1B DENND3 NDUFS8 EZH1 PYGB LPAR6 HSP90B1 PDGFRA SNRPE PKN1 HOPX GPC1 BCL2L1 ARHGEF16 TRAM1 ZNF274 MAGI1 GABRA5 GADD45GIP1 MITF IGSF8 MAP3K10 PDGFD CNIH3 TAFA2 DVL1 ARRDC3 ADGRD1 RNF145 FZD3 PNMA8B EPHB3 SPATA13 C7 FAM3C RPA2 TMEM50B SPPL2A APOL1 KIF26B DNM3 GOLT1B ATP1B1 STUB1 SSPN ZNF83 CREB1 STMN2 TMEM106B N4BP2 PGRMC2 OLFML1 IL18R1 KLC2 SYPL2 ZNF704 SFT2D2 EOGT TNFRSF10D H1-3 ABCA9 ANKRD50 TARDBP SH3D19 TMEM165 LBHD1 CLSTN2 PLXDC2 TERF2IP SCAND1 FAM111A AKR1B1 CLEC2B FDXR VPS37D TRIM71 TM9SF3 BNC2 ZMYM6 POLR1F KCNMB4 RHOBTB1 PDPN NINJ1 CTHRC1 NREP ZDHHC20 SETBP1 ISM1 UBXN6 IGSF10 GDI1 EXOSC4 CD40 CPTP SLC39A3 SRSF2 TRAF7 TTC14 NRP1 NSUN5 THRA GJA1 DNAJC10 SAA1 DGCR8 NR1H2 CEMIP PRKG1 SRSF1 FRAS1 LY96 CRISPLD2 AEN TMEM168 PDF HMCN1 B4GALT6 ATP5F1D RNF126 UNG TRPT1 CUL7 TBX5 PFKL FMOD RBMS1 GPC3 HS3ST3B1 HAPLN1 PISD DGKQ ACVR2A HPCAL1 CAVIN2 EEF1A2 ATG101 BTBD6 EEIG2 RGS20 ST3GAL4 MAGT1 UTP20 UQCC3 NAP1L3 PTGS1 SERINC2 EHD1 SRSF11 LGI4 AXIN1 UBE2M NABP1 EZR TRIB3 TNK2 PDIA4 CRYAB ITGB8 PGLS PGAP6 TCF21 CEP162 CCNG2 SMPDL3A
Column: mmc1.xlsx-DEG_IFG_IGT_NGT-Gene_ID
Caption: Multimedia component 1

Genes (356): MICALL1 CENPE OSR1 KLC2 SSPN OLFML1 IGF1 CRYAB HTR2B GPC1 TGFBR1 PCSK5 TMEM168 TMEM119 SMPDL3A MAGT1 RHOBTB1 CNIH1 ISM1 ANKRD50 DNAJC3 GAS1 IGSF10 C7 CLTB CRISPLD2 PLK2 IL1R1 STRN4 HOPX SFT2D2 AKR1B1 LYPD1 TM9SF3 EEIG2 MAP7D1 COL12A1 BTBD6 RBMS3 FMOD CLEC2B FDXR TRAF7 HPCAL1 B4GALT5 STARD13 SFRP4 TRAM1 SLC25A10 SNTB2 TMED7 GTF2IRD1 TRPT1 VPS51 GDI1 XRCC1 PACS2 HNRNPA3 TCF21 GABRE CYP19A1 VMP1 SHB MMP16 CCN4 RHOB TTC14 BNC2 ROR2 STON2 AADAC RNF126 RARRES2 HSPB6 UBXN6 AVPR1A NEBL LMO3 ABCB5 SFRP2 PLXDC2 PGLS GABRA5 PYGB ZDHHC20 FUS ERP44 BMPR1B CEP162 CPTP MESP1 ACTG2 LRFN4 HNRNPA2B1 NR1H2 IGSF8 CRELD2 CD40 UNG TUBG1 CNIH3 SPTBN2 ITGA4 PGRMC2 PABPN1 CD1D MALT1 CD38 UBXN8 SRSF11 MITF NDUFS7 ZNF521 WDR41 SYPL2 STMN2 PRKG1 PJVK CEMIP DENND3 LARP6 DDB2 TRMT13 CREB1 EZH1 MACROD1 DVL1 PRICKLE2 ZMYM6 TMEM165 ARRDC3 DLGAP4 SRSF10 PCMTD2 BDH2 SRGAP1 PDIA4 FAM111A DGCR8 GPC3 NDRG1 ITGB8 SOX4 STUB1 SAA1 TNK2 TRIL EPHB3 TERF2IP ZMPSTE24 TMEM50B RAP2A HS3ST3B1 TMX3 GRB14 CLSTN2 PARP14 TRIM63 FMO1 GMFB CD302 RC3H1 ATP1B1 RBMS1 RABGGTA MET TRIOBP NCAPH2 ZRANB2 RUNX1T1 ATG101 TMEM87B CCNG2 FAM3C B4GALT6 SNRPE EOGT CFAP69 ZNF704 TLR3 A2M SERPINB9 HIF1A SH3D19 CTHRC1 MARCKS ABCA9 EZR GLS YWHAE ETS1 RNF145 SRSF2 CCDC80 IL33R TNFRSF10D PDGFD MX2 CASP3 TSPO GDF6 ZNF274 KCNG1 SLC39A3 NSUN5 NDUFS8 SERPING1 BAIAP2 ANGPT4 GAB2 MXRA5 LGI4 SLC35A3 RPA2 IL18R1 TARDBP LY96 DUSP2 PPM1G HSP90B1 FLRT2 CAVIN2 ZNF787 ST3GAL4 DTWD1 NREP PISD GADD45A THRA CDKN1A TMEM67 UQCC3 ST6GALNAC2 PNMA8B RIN2 KCNS2 DUSP1 EEA1 LBHD1 ANTKMT VPS37D STON1 DNM3 BCKDK HSPH1 SPPL2A EXOSC4 PDPN LRIG3 ATF3 ATP5F1D CEP290 TBX5 CLPP ALG2 CAMK1 ENPP5 FZD1 DGKQ GOLT1B PDGFRA EHD1 ECHDC3 LPAR6 PCDH9 HAPLN1 ATXN3 MRPL28 NEMF PRPF39 APOL1 PKN1 COL11A1 EEF1A2 RGS20 HMCN1 ADGRD1 BBLN PFKL NINJ1 ACAP3 FRAS1 KIF26B ARHGEF16 GJA1 TMEM106B SOD2 SCAND1 FAM219A ZNF593 POLR1F CNN3 NAP1L3 TMEM160 IL6 ANKRD28 FRS2 NABP1 ACVR2A MBNL2 TERF1 PRKAG2 TMED2 SRSF1 CUL7 H1-3 ACAN GPM6B SRSF3 UTP20 RSRP1 ASGR1 TCF4 CNKSR2 TAFA2 PGAP6 AGFG2 TRIM71 MAP3K10 BCL2L1 AEN TOP6BL SLC26A2 ABCC9 N4BP2 SAMTOR CYP7B1 FBXW5 TBCEL ANO4 SOCS5 ZNF83 ZFC3H1 SLC30A7 NRP1 UBE2M MAGI1 SPATA13 INSYN1 AXIN1 GADD45GIP1 AKAP9 PTGS1 SERINC2 ELMOD2 FZD3 PDF CKB DNAJC10 KCNMB4 CLN5 PLSCR1 TRIB3 SETBP1 OLFM2 NCKIPSD
Column: mmc1.xlsx-DEG_IFG_IGT_NGT-Gene_name
Caption: Multimedia component 1

Genes (1360): DIMT1 PNMA8B RESF1 MPI SAA1 TNK2 GTPBP1 SFRP2 SRSF3 DCUN1D4 TMEM260 MCRIP1 ATM MEIS1 RUFY1 CPSF4 SH3GL1 NICOL1 ZNF768 RHOB PIK3C2A HSPB8 EFHD2 RNH1 TRMU ZSCAN21 BTBD2 TTC39A ECHDC1 IPO13 ZMPSTE24 GRK2 CIAO2B DDB2 LMBR1 ARRB1 POLR1H PRSS12 HBEGF IFT81 UBP1 H1-2 PEX16 SIPA1L1 ENC1 NHSL1 CD151 CASD1 ALS2CL BCKDK MALT1 UHMK1 FAM76B UFM1 ADGRD1 KMT5A PYGB EIF2AK2 FMNL3 STEAP1 MME FIBP STX1A RPL22 ATG101 TLR3 RCN2 RGS19 LYVE1 TRNT1 NMRAL1 APLP1 SCN3A ANO10 HIGD1A NDUFC2 DUSP2 RHOD VPS36 FMO1 MTSS2 EHD1 RNF185 UBXN8 MOB1B FAM111A ZSWIM3 TSSC4 SLC30A6 SLC47A1 ZBTB44 GPR153 HSPE1 WDR35 FLII ZFAND2B EXOSC1 RPS6KA4 UBE2G2 CAPNS1 SIN3B SPON1 AARS1 FKBP8 SELENOF DAB1 NXT2 KIFC3 AKR1A1 SPRY2 SAYSD1 ANO5 MSC SRSF1 SCOC ROMO1 ZNF213 ICE2 CNKSR2 SRGN SARS1 KLC2 TSEN34 TMEM165 GLCE PCSK5 SETD3 RILPL1 FOXK2 EZH1 RNMT RIN2 GATA2 SLC39A8 CRIP2 CSRP1 B4GALNT1 TTC14 NOCT EHBP1 SOCS7 RPS27 ENO1 VPS54 KIF7 RBM12B MOCS1 SLC16A7 NREP RNF10 TRA2A KCNMA1 CAPS LARP6 ANGPT4 TRA2B DPP8 USP45 SLC48A1 UBE2M ZBTB16 NRBP2 GPM6B ARHGEF16 NHLRC3 ATXN3 IL6 ERI1 TP53RK YIF1A SLC26A2 EPS8L2 C1orf122 DNAJB14 QKI HSD3B7 RBM12 TBCB PELI3 GAR1 PODXL GNB2 TM9SF3 REST PGAM1 ZNF512 CNIH3 TBX15 MATR3 RITA1 NAA50 PSMA1 CNN3 PABPN1 TMEM147 SPART CPTP B4GALT5 CD164 SHB FARP1 CCDC85A ZNF704 TMEM47 RBM10 DICER1 ENPP4 FOXC2 PTGES3 DDIT3 CDC34 ETNK1 ACSL3 DRAP1 AEN GTF2IRD1 ACOT1 PDK2 LEMD2 SATB2 THAP11 LUC7L3 RNPC3 STX5 ACSL5 MOXD1 ALKBH3 PLIN2 ALKBH2 TBX2 COL11A1 FBXO7 H4C6 CENPC POPDC3 NSUN5 SRGAP2 GLIS1 FAM50B SOCS4 PGAP2 HNRNPA3 PABPC4 TRMT10C TOM1 PSMB6 FAABTP PSPH TMEM250 MED4 NDFIP1 DGKQ OTUB1 SCN9A ACOT4 ZNF579 SF3B2 MGAT4B SPSB2 RSAD1 BTBD10 SLC24A3 CTU1 AARS2 GLYCTK RFNG ENTR1 TBCK CEP170B TOLLIP NFATC1 CDKN2A CPED1 B4GALT6 PCSK6 HPCAL1 NACC2 RNF166 CYP4F22 RFXANK CCNG2 ATG14 HNRNPA2B1 FAM217B NSMF RGS20 DTYMK ERVK3-1 PLK2 ASGR1 HSPA14 PFAS TBKBP1 RORB SMARCD3 SLC29A2 NABP1 PURB RBM7 SWI5 NELFB DNAL1 GIPC1 RIOK1 SRSF10 ENTPD6 MRPL17 CDC42EP1 ACOT8 PRPF40B GDF15 HABP4 ZNF326 TRIQK CNIH1 APOL1 TMEM168 CXCL5 EHMT1 PRTG NSA2 PFKP ATP1B1 KIF20B HACD3 CCNL2 ARL6 HEATR3 FTL ZMAT5 APOL6 PCMTD2 PXMP4 TMEM243 FBXW5 MYCL SLCO4C1 TMED2 TMEM218 KIF26B KCNS2 CD1D TFE3 PRPF38B MVB12A PLEKHG4 CERT1 TMEM167A UBQLN4 ADPRS APBA3 ALG8 GUCY1A2 PPP2R1A NFIA FAM131A ATXN7L3 ZNF581 FDXR ILK FAM193A KIF13B GAPDH MBNL2 RNPS1 THAP7 MAP3K8 TMT1A NUDT4 PPP1R3F ACADSB KLF8 ATP5F1D YTHDC2 CDKN1A NDEL1 HOXB9 EIF3J DECR1 CYP20A1 DYNLT1 H1-3 PLCD1 AGGF1 SNRNP48 P4HA2 NPAT YIPF2 REXO5 HNRNPH1 RPL39L PLXNA3 CENPB OTUD6B ISM1 UNC45A FBLN5 LSM2 ZBED11 DCUN1D1 HSPB1 DDX5 ZER1 TMEM181 TRDMT1 APEH ETNK2 CHIC1 BBC3 NUDT22 NEU3 CILK1 TAF9B FAM43A PRICKLE2 BNIP2 NABP2 RFXAP MZT2B SKA2 CIBAR1 INTS2 MECOM PDCL APOOL ACHE ACVR2A KCTD2 NTMT1 CD302 HTRA4 SMOX TOM1L1 BORCS7 NOC4L PHKA1 MKLN1 SHARPIN PFKL BNC2 NFKBIL1 PLXDC2 STMN2 RTN4R PLEKHM2 NOXA1 H1-10 LY96 PIK3C3 DNASE1L1 EEIG2 GLMN SAMD14 GRB14 R3HDM4 CLPP MARK4 UBXN6 CEP162 UBE2B PHF1 HMGB1 FAM50A SCAF11 TAFA2 FZR1 THAP4 LGALS3 NT5DC1 SPPL2A SMS RBM26 TCF21 MOB3B PLD3 ACTR1A PDGFRA ELMO1 HDHD2 HCFC1R1 INSYN2B DNAAF11 PRRT4 MAD2L2 HNRNPC SOS1 SCUBE3 MIB2 RNF19B GOLT1B COL7A1 STK17B PRPF39 ZRANB2 TRAM1 UQCC3 NOG RHOBTB1 PHF19 CDC42BPB EGFL7 ABCA1 ZNF678 KAZALD1 HSPH1 CKB ZNF423 CDH23 TTC21A MX2 RAB11FIP5 IL17RE AHRR MAF1 BCLAF1 KNSTRN HNRNPU CRISPLD2 CEMIP SLC38A6 DLGAP4 SLC46A3 POLG AP3M1 ZNF205 NPAS1 TNFRSF10D CCDC124 ROS1 BAIAP2 CCNQ PLXNB3 RAB43 FZD3 ZNF83 MLLT10 UBTD1 DHX30 IGFBP2 ELAPOR1 MRPL49 COG1 IGSF10 ANKMY1 GABRE ELMOD2 MTERF1 POLR3D MMP17 PPP2R5B MANEA ZNF441 SRSF7 RDH5 KTN1 OGFRL1 GADD45A DUSP1 SLC29A4 CYP7B1 AXIN1 SOCS5 NDC1 TRIM35 PI4KB CHL1 WDR41 ASPA POLD1 FHL5 GYS1 DEF8 ZDHHC21 HSPB7 EXOSC4 PLS1 RABGAP1L SNX17 ZNF598 GABRA5 ETAA1 DHFR2 ATP6V1F KLHL10 SMCHD1 LGALS8 CHMP7 ABHD8 FRS2 GEMIN7 STON2 TXNIP MMP16 DTD2 AIP ALG6 LRRC9 THAP8 CHD9 SPOCD1 MRPL42 SV2A ANKRD12 WASHC4 TRIL NHLH1 PGRMC2 SSPN PTCD3 LSM12 ZNF791 XPNPEP3 ZNF654 ZNF267 ITIH3 SFPQ DVL1 IFT70B ZNF248 FXR2 KCNG1 TMED7 HIF1A CARM1 C5orf24 DNAL4 TBL1X TSNAX ATP8B4 ARID4A GDNF ZNF302 WDR83 UBAC2 LTN1 USP46 TRPT1 LAGE3 DISP2 ACTG2 ETFBKMT GAMT MAP4 SHROOM1 TTLL4 SIAH2 PDE4D RPAP2 ASB1 PPP4C TM2D2 SRP9 ANKRD26 EIF2B2 RMDN2 PHOSPHO2 DIPK1A VMP1 MITF SPCS2 CD40 PCDH9 MAP3K10 GADD45GIP1 UNG COL12A1 DDB1 ZDHHC16 CEP43 ZNF708 ABCA9 GLS NOL12 IP6K3 TCF25 BRINP2 ZNF207 WNT2B MACROD1 RAMP1 LHPP LRRC4C CCNL1 MOGAT1 LRIG2 TBC1D13 GAB2 KCTD1 AKAP9 FAM229B ZNF253 FBXO42 RMND5B HMOX2 NTN4 OGG1 ANKRD10 EXOC3 METTL22 PIH1D1 FRAS1 MYORG VPS37D PPM1G TTC9C KLHL35 TWIST1 STRN4 EPM2AIP1 VPS50 FANCM FKTN ZDHHC20 H1-4 IL17RC SLC10A7 RASSF2 CLTB CRK PDCD2L OLAH NNAT ZNF346 HNRNPA1 NCKIPSD HSPA6 PHKG1 CREB1 TMUB1 ZNF48 RABGGTA POLR3C PJVK YIF1B IFRD2 GPC1 INTS15 DNAJC3 RNASEH2C MAP3K11 FADD ERI2 UBE2S ARRDC3 TESK1 BANK1 IGSF8 KRABD5 SLC67A1 SERF2 CAMKK1 VPS13C MAF AP5M1 PRMT6 CIZ1 ABHD13 PGLS TLE5 MAP9 EIF2B4 RASL11A RAD23A TBC1D1 RBM42 F3 RIMKLB SHKBP1 SELENOW ZNF626 CYP2R1 LZTS2 TSPAN1 TECPR2 ZNF43 EPHX2 LRRC8A ESS2 SRSF11 ARGLU1 RNF157 POLR1F FAM3C TRIP11 FLNC EOGT TMEM176B CHN1 L3MBTL1 VIM YIPF3 SRSF6 CBX4 ANO4 INTS6L SCRN3 ACAN SOWAHC UTP14C TMEM184C TRIOBP KLHL9 PTGR2 CPAMD8 ABCB5 PTAR1 HGS DTWD1 NRBP1 SMIM29 HOXA11 GSS IPO9 FRK ECM2 SAMTOR REPS1 ZNF518A RRAS ZNF91 JMJD4 HOPX XRCC1 ACTR1B TINF2 NOTCH3 GNPDA2 MXRA5 C12orf75 RBMS3 TTC7B NR1H2 ZNF506 NES ZNRD2 TMEM67 OLFML1 KRAS ARID5B TRIM33 ULBP2 STK11 TMIE ANK3 SACM1L PDPN RANBP6 SRSF5 MICALL1 CFAP44 ADD3 NPAS2 NBN CUEDC2 AP2A2 NPHP3 TRIP6 CCN4 MINDY2 RUFY3 CD47 ORMDL1 PUS7L BCL2L1 TCOF1 LEMD3 RANBP3 ZNF594 DNAAF9 RAB40A LOC122539214 CLSTN2 G3BP1 JOSD2 CHD1L ERCC8 YWHAE DBT IL33R MIER3 PPM1M EOLA1 UBLCP1 ABCD1 ZNF16 IGHMBP2 PRP4K C19orf53 YWHAH GPRC5C POU6F1 JAG2 SPSB3 LYSMD2 SMIM3 CARNMT1 NUP188 TULP3 ZDHHC17 DLAT KCNJ2 TBCEL MIS18BP1 SYNCRIP VAMP7 ZNF844 SKIL STK25 GCSH TRIM52 DHX9 RPA2 QTRT1 EVI5L RCE1 DCLK2 SCYL1 EEA1 ZNF274 PIK3R3 UBN2 TSLIG3C PHYKPL DTX3L SCCPDH RPUSD3 COPA LBHD1 PPP2R5D ZNF521 RAP1GAP2 IDE INTS12 BMI1 SLC30A7 HAUS4 RBM25 RHOG NOL8 SPAG4 DGCR8 DDX6 CKMT1A ANGEL2 SPATS2 RIMOC1 MEA1 TSPO TTC12 SLC39A3 EPB41L3 BTBD6 SLC25A27 HMG20B LZTFL1 HSD17B12 AKR1B1 PGBD2 A2M PI15 AGFG2 TRAF4 CD14 WDR5B BCL7B TERF2IP POLRMT DEDD2 SCGN HLF PHIP MINK1 MAPK1IP1L ARMC7 THOC5 PLCG1 HIVEP1 FBXW4 CACNB3 STK24 MICU2 TMX3 SCRN2 GAS1 POP7 FMO3 MAPK3 SNX22 SLC35A5 NCAPH2 NINJ1 MMS19 PAPOLA CREBZF ADAMTS6 MYO1C HS1BP3 HDAC5 KCNMB4 CLN5 ZNF593 LUC7L RNF187 TARDBP SYNJ2BP ORAI3 ZFAND5 LRSAM1 TMCC3 HNRNPDL SNTB2 PISD RNF126 DYNC1I1 RUSF1 FAM171A2 LYPD1 IFT70A FNIP1 IL17D PPP1CC CORIN DCTN2 ZBTB37 FAM161B CDK5RAP2 EWSR1 NKAP TSC22D4 LOXL2 PRDM11 HK1 PPP1R3C SERINC2 DNM2 TRAF7 ATAD1 INPPL1 CDC73 PRDM1 ARL5A IREB2 MAD2L1 PGAP6 SEPTIN9 ARB2A SBF1 PDLIM4 EZR ETFRF1 SCAND1 SRSF2 PLOD2 MDFIC SUPT3H FLYWCH1 YIPF4 PHACTR2 DUSP5 RC3H1 DCLK3 USP51 PSMD12 TMX1 ADAM12 HACD2 SMARCAD1 SLC35A3 DPY19L4 GFUS GPR85 DIAPH1 PITPNM1 CLK3 HNRNPM HLTF RARRES2 MCUB IGF1 ISCA1 PDZD2 CHST2 ENPP5 TGFBR1 TRIM59 SEC62 SFT2D2 LRFN4 ATRX C4orf46 NCKAP5 AFAP1 TRMT13 MYZAP NBPF3 GDI1 NUS1 LRRC41 THRA CYP4V2 CCDC22 ZFC3H1 PACS2 XPO6 LIN7A ZNF408 SGF29 RUBCNL ECHDC3 ETS2 CORO1B UBALD2 CAB39 IER3IP1 TMED5 TPRG1 HDGFL2 NGF UBE2W RAPGEF6 FPGT ITGA3 SYNPO NOD1 NUFIP2 LYRM7 NXT1 RHOC CASP3 TUG1 PKIA SMPDL3A C16orf86 CREB3 PCSK1 RBMXL1 BAD HYAL3 ZNHIT2 MROH1 LPGAT1 ZNF777 MTERF2 CRYAB MUS81 FASTKD1 YY1AP1 PIP4K2C TMEM106B TSC22D3 BRPF1 SMG5 RELCH CCS TRIM63 ERCC6L2 SPG21 CALM2 EHHADH ERO1B RB1CC1 TXNDC9 ERGIC2 NBAS ST6GALNAC2 TMEM141 PKD2L1 GIN1 STT3B RAB32 FLVCR1 TXNDC16 STARD13 ZNF789 ZNF385A GNB5 GCH1 CD38 FAM219A TRMT112 VPS37B MAGT1 SACK1G PBX1 MMGT1 DBNL SPATA2L PPIG N4BP2 ANKRD54 LPAR6 BFAR BIN1 LZTR1 STON1 TCF4 TRIB3 HMGA1 KYAT1 EGFL6 DNM1L SERPINB9 SPRYD3 UTP20 CRIPT PKN1 MPG CLEC2B NDFIP2 TMEM87B DIXDC1 SLC16A14 PPP2R3A UBOX5 RNF40 NAP1L3 NHLRC2 TCEA2 SIAE MXD1 RBM48 OSTM1 GSN PPP6R1 NPM3 NOSIP CAVIN2 USP15 SNRPE PRDX5 TRARG1 CLEC3B STUB1 CFAP69 KIAA1586 BTG3 HSPB6 ITM2A LIFR FLT1 SFRP4 NAA38 ZMYM6 MEF2D UBA5 TUBB2B ZFPL1 AVPR1A VARS1 MED16 BBLN FAR1 PRKAG2 UTP23 EEF1A2 YTHDF3 ABLIM3 MAPRE3 LRRC40 ALKBH5 GNA11 EML2 NEMF TMEM119 ANGPTL1 BCAS4 MAPKAPK2 TF ARHGAP4 CHST7 ZNF480 MON1A CYGB UPF3B PGF RAB1B CYP4B1 PCMT1 CENPE INSIG1 LRRC58 TMEM219 C19orf47 TPRA1 PEA15 MET RAPGEF1 TSLIG3B SNAP47 RBMS1 ALG2 UCK1 NHSL3 VPS72 RSRP1 GEN1 TNFAIP1 LIN7B LRFN3 CEP290 TLCD1 IRF2BP1 HNRNPH2 AASS GMFB HES4 NAXE ALOX15B BIVM STX8 GALNT6 AP1S1 HAPLN1 TIA1 TFEB YOD1 CACNA2D1 AP4E1 CBR4 TICAM1 VPS51 PM20D2 SLC25A46 CUL7 PPP1R15A GIT1 HSD11B1L CFAP97 ZNRF2 MAFG PAXBP1 EIF6 FMO5 PLEKHA3 DGKD DYNLRB1 TOP6BL MICOS10 TERF1 HMGB3 MAFF USP20 MAP7D1 CC2D1A USP33 TRIM16 LRRC42 DNAJB9 ZNF431 ZNF787 ZNF699 SMARCE1 BABAM2 GNG11 SCRIB ATF3 SPTBN2 ROBO1 SLC30A5 GALM
Column: mmc1.xlsx-DEG_IGH_NGH-Gene_ID
Caption: Multimedia component 1

Genes (1356): NUP188 ECHDC3 CEP170B ABCA1 CD14 TXNIP MVB12A KCTD2 RBM25 ZNF302 KRABD5 KMT5A ZMPSTE24 DAB1 SMIM3 LPAR6 PLK2 KAZALD1 NUDT22 CHIC1 GAPDH RNF126 TMEM218 SPATA2L CACNB3 HSPB6 TSC22D4 PNMA8B ACVR2A GNPDA2 LRSAM1 RBM12 CBR4 ENPP5 VPS72 TRIP11 CLN5 DECR1 CRYAB SMARCAD1 OSTM1 NES PFAS MIER3 OGFRL1 ZMAT5 TOP6BL ZNF787 TIA1 TXNDC9 CENPE SMCHD1 HS1BP3 FANCM RAPGEF1 FOXC2 EEF1A2 AXIN1 VPS37D HDAC5 CHL1 SLC29A4 CCNQ LRRC41 ZNF518A MARK4 AARS1 NRBP1 CFAP44 HIVEP1 CEMIP COL11A1 ANKRD10 ZNF91 PPM1G PLCG1 NOC4L PHF1 ARRDC3 PPM1M MED16 TNFRSF10D BCL2L1 DLAT GMFB ENC1 LAGE3 TMEM141 ZNF626 PRICKLE2 AHRR SNRPE NHSL1 C12orf75 RNF185 TTC21A DTX3L NTMT1 CKMT1A MDFIC ULBP2 BBLN CLK3 ERI2 SMARCD3 TARDBP TOM1 ZNF480 EHHADH ALKBH2 TRDMT1 MAPRE3 STK25 CLTB TRIM59 MTERF1 NPAS2 OLFML1 TMEM119 PFKP AASS SELENOF TRAF7 CRISPLD2 ZNF768 NABP1 SUPT3H PGRMC2 CASD1 FBXW5 HES4 MCUB TRPT1 PPP1R3F AVPR1A SPON1 CENPB MEF2D ACOT4 NBPF3 PRRT4 THRA MAP3K8 TMEM168 NREP PLD3 HIGD1A DUSP2 LYVE1 TMCC3 DHX9 DDIT3 SPRYD3 MYO1C YIF1B TSSC4 ZNF16 SLC16A7 P4HA2 SCN3A DHX30 TTC7B CHD1L SLCO4C1 PBX1 CLEC2B CYP20A1 CRIP2 C19orf53 WASHC4 PODXL HNRNPC C19orf47 ANKRD54 ADAMTS6 FAM229B CHN1 SPTBN2 CEP162 NAA50 TLE5 PPP1CC DDB2 ZNF326 PPIG BTBD6 ZNF598 CNN3 ARMC7 LRIG2 BRPF1 ALOX15B RBMS3 CD47 MAPKAPK2 ACTR1B TRIB3 IL17RE HSPB8 TMX3 RBM10 PSMB6 MUS81 BFAR PPP2R5B DRAP1 NHLRC3 LRRC4C SLC26A2 METTL22 HPCAL1 ZSCAN21 TERF1 RIOK1 ZNRF2 CDKN2A RBM48 ALS2CL PIP4K2C ADGRD1 LRFN3 SRP9 NCKAP5 DGKQ HSPE1 ARGLU1 TRA2B NOXA1 FAM43A GATA2 FZD3 SATB2 BBC3 TMEM243 LHPP GDF15 TRIM35 ENTR1 MMP17 NDUFC2 ZNF699 MAFG CORO1B TNFAIP1 CCDC22 MROH1 TFE3 SEC62 GLIS1 HSD3B7 RB1CC1 ETFRF1 PUS7L MAFF SOCS5 COL12A1 BTBD10 FPGT WDR41 PISD PDZD2 PGAP2 EXOC3 ANK3 ANGPT4 CEP43 HABP4 TCF21 MYCL HSPB1 CBX4 C1orf122 TRMU YY1AP1 BAD KCNG1 MIS18BP1 TULP3 KLF8 ALG8 GCSH ZNF48 HOXB9 PXMP4 SOCS4 GTF2IRD1 PPP1R15A MOCS1 FAM50B TBX2 IPO13 CPTP HMGB1 CAPNS1 BORCS7 FAM193A PTGR2 IER3IP1 MACROD1 RNMT USP51 TRA2A ETFBKMT ROMO1 UBE2W PPP2R1A PRDM1 VPS54 ANKRD26 ZNF423 PSPH SNTB2 BCLAF1 PHKA1 RANBP6 ZNF844 DIMT1 USP33 MRPL49 RILPL1 RCN2 CDC42EP1 UFM1 IGF1 ATRX SCAF11 MAP3K10 CREBZF RFNG IFRD2 SBF1 RANBP3 CCS RMND5B TOLLIP HAPLN1 CYP4B1 RPL39L POLR1F RNF40 FARP1 ZNF791 CTU1 LUC7L ABCA9 DNM2 YIPF2 NDEL1 FAM161B CEP290 TTC14 LZTS2 GAB2 SIPA1L1 SYNCRIP PHACTR2 XRCC1 LRRC9 RAP1GAP2 PPP2R5D ZDHHC16 TAFA2 NOL8 SPART SPSB3 FAM3C NAP1L3 BTG3 TRIM52 NUDT4 ACTG2 XPO6 PPP2R3A PDGFRA CCNL2 INTS6L EPM2AIP1 ZNF579 TCOF1 MTERF2 L3MBTL1 APLP1 TMED2 HBEGF ZNF248 B4GALT5 EOGT DNAL1 PIK3R3 CDH23 ZFAND5 CD164 KIFC3 FAM217B RAMP1 ESS2 GOLT1B CREB1 JMJD4 NXT2 DCLK3 HNRNPH2 RHOBTB1 RPUSD3 STMN2 RGS20 DPY19L4 ZNF267 ZRANB2 HEATR3 LRRC8A DEDD2 TLR3 PCSK5 MYZAP MBNL2 ALG6 PABPC4 SPRY2 MTSS2 HSD17B12 ZNF777 LRRC42 ARL6 ENPP4 EGFL7 MET NHLRC2 KRAS TMEM106B ANGPTL1 DCLK2 CHD9 ZNF83 RAB11FIP5 UBXN8 CIAO2B ZMYM6 FZR1 SMG5 CDK5RAP2 RUSF1 HMGA1 SCN9A ALKBH3 PGF ORAI3 EIF2AK2 KIF20B LIFR KCNS2 FNIP1 UBOX5 LSM2 IL17D LEMD3 RBM7 CCDC85A CUL7 GIT1 SRGAP2 SV2A UHMK1 RHOD DHFR2 TECPR2 PLEKHA3 EVI5L SGF29 C5orf24 HSPA6 GALNT6 RUFY3 SLC47A1 CNIH3 B4GALNT1 ECM2 SRGN PDCL GPR153 FADD KLC2 YTHDC2 AP1S1 PHYKPL LRFN4 DICER1 CAPS BIVM EHMT1 LEMD2 GIN1 EOLA1 MMP16 FKBP8 AFAP1 HNRNPA2B1 SERINC2 NPHP3 RABGAP1L UTP20 GADD45A ACOT1 MALT1 EEA1 RBMS1 ABHD8 AGGF1 CASP3 STX5 MOB1B ATP5F1D REPS1 SRSF5 MINK1 RRAS NCAPH2 PLEKHM2 DTYMK ATG101 UPF3B TMEM87B CYGB LTN1 UBXN6 TRIM63 HSD11B1L MICOS10 ORMDL1 ERCC8 N4BP2 AP4E1 RTN4R LBHD1 TAF9B CILK1 HACD2 ETS2 AEN SRSF10 CLSTN2 C16orf86 ACSL3 GUCY1A2 UBE2S IL17RC HNRNPDL SPAG4 SAYSD1 TPRG1 DNAJB14 NDC1 WDR5B ROBO1 BIN1 MAP9 MEIS1 STK11 CKB HYAL3 FDXR TOM1L1 PKD2L1 DNASE1L1 STT3B MAF1 SPATS2 MANEA RABGGTA SMPDL3A PRTG ALG2 NCKIPSD TRMT13 RESF1 GNB5 FAM171A2 NINJ1 ILK TINF2 PHOSPHO2 COPA RNPS1 MME DYNLT1 UBE2G2 THAP8 ZDHHC21 PLXNA3 IRF2BP1 THOC5 POLG MAP4 FAM76B AP3M1 GAMT TSNAX UTP14C RC3H1 STX8 CYP7B1 EPHX2 LIN7A WDR35 RMDN2 SLC39A3 LZTFL1 MPG CALM2 TMT1A KIAA1586 UBAC2 ASB1 DDX5 GEMIN7 SACM1L RAB43 PYGB ARRB1 RPAP2 VPS51 STK24 TMEM167A NOSIP RNF187 ZBTB16 TMIE ITGA3 REST BNIP2 GPM6B TUBB2B ACSL5 NBAS BCAS4 PDCD2L NOL12 PCDH9 UQCC3 USP15 NAA38 FAR1 EFHD2 MMGT1 PDE4D VPS37B DNAL4 AIP APBA3 SRSF7 DIPK1A DNAJC3 CYP4V2 UBP1 CD40 RAPGEF6 PRP4K GCH1 DBNL ZNF43 ERI1 YIF1A POLR1H LUC7L3 IFT81 RBM26 CYP2R1 LYRM7 HNRNPA1 SERF2 AP2A2 DGCR8 PDPN NHSL3 YOD1 YIPF3 ZNF205 ITIH3 MATR3 ETAA1 F3 TMEM67 TMEM181 TNK2 PSMD12 TTC39A FBLN5 JAG2 DTD2 DNM1L UTP23 NXT1 SCCPDH ABCD1 FKTN CARNMT1 PEA15 RASL11A RIN2 YTHDF3 PDK2 SMS FOXK2 PFKL MAP3K11 LGALS8 ZBED11 CD38 RNPC3 TRIM33 POLRMT KLHL35 AKR1A1 SAMD14 GPC1 AKR1B1 NACC2 MRPL42 PJVK HOPX RHOG SLC46A3 SLC35A5 THAP4 INSIG1 HDHD2 H1-3 SCUBE3 COG1 ST6GALNAC2 ALKBH5 ELAPOR1 INTS2 TBX15 TMEM176B RSRP1 HMOX2 NTN4 SKA2 EHBP1 BTBD2 CYP4F22 HSPB7 SETD3 RAB32 SLC25A27 LYSMD2 TMEM219 CD302 LOXL2 ACADSB IL33R ABHD13 IL6 SRSF11 MOGAT1 PIK3C3 TMEM147 TTC9C CERT1 EXOSC4 TMEM184C CHST2 ZER1 NEU3 SAMTOR FIBP TTLL4 SLC30A6 ARHGEF16 PAPOLA FLNC APEH PGAP6 KTN1 MIB2 NPM3 PTAR1 NNAT TRARG1 SRSF3 SPSB2 TUG1 ARID5B TBC1D1 MICALL1 SRSF1 FMO1 FRAS1 MED4 GAR1 TBL1X GDNF TWIST1 TF BCL7B ASGR1 SNRNP48 SCYL1 DBT GNA11 CNIH1 PLXDC2 PLXNB3 ERGIC2 STON1 CLEC3B SLC30A7 PABPN1 TBC1D13 PACS2 CENPC RNF166 CPAMD8 BAIAP2 HLTF DLGAP4 MOB3B ATP1B1 PRPF39 NELFB WDR83 SRSF6 FMNL3 IGSF8 CRK KNSTRN RGS19 FAM131A CHST7 IP6K3 YWHAE PELI3 PIH1D1 POP7 LARP6 STUB1 AP5M1 UNG EGFL6 PKIA LZTR1 SOS1 HAUS4 PRPF38B ZNF385A HACD3 FAM50A PURB MGAT4B NAXE GADD45GIP1 TRIQK POPDC3 CACNA2D1 THAP11 VPS36 NSMF PRKAG2 INPPL1 GFUS ZDHHC20 ISM1 NSA2 TRMT112 ZNF213 PRPF40B SMOX PDLIM4 SKIL STK17B SLC24A3 PPP4C CFAP69 GTPBP1 CPSF4 GPRC5C LRRC40 SFPQ BCKDK TESK1 NOD1 BNC2 GRB14 USP45 SPPL2A SH3GL1 ARB2A PAXBP1 UBLCP1 NFIA EHD1 INSYN2B ARHGAP4 ANKRD12 APOL6 LY96 RNH1 CXCL5 TSEN34 MKLN1 AGFG2 CPED1 TMEM165 MON1A PHF19 KCTD1 NT5DC1 ZNHIT2 DUSP1 SNX22 BANK1 SLC38A6 TP53RK FAM111A POLR3C CNKSR2 MEA1 CORIN KCNMA1 ROS1 KIF26B ZNF274 HNRNPM PCSK1 RELCH SCRN3 ZNF581 EIF2B4 GSS ARL5A EXOSC1 DNAAF11 RFXANK HMG20B SIAE VAMP7 ETNK1 ETNK2 MCRIP1 CDKN1A TM9SF3 STEAP1 PSMA1 AKAP9 FBXO42 SCAND1 MAPK3 MMS19 TFEB MAF CD151 TRAF4 CREB3 PITPNM1 ZDHHC17 FRS2 PTGES3 PLOD2 NRBP2 ANKMY1 TRIOBP TSLIG3B ADAM12 NBN ZNRD2 RARRES2 HSPA14 CRIPT ADD3 GALM OTUD6B STARD13 XPNPEP3 SIAH2 GLMN MITF ANO4 ABLIM3 LMBR1 GNB2 STX1A ZNF253 TRNT1 CCDC124 MZT2B RFXAP RIMOC1 SLC48A1 SCGN GPR85 UBE2M VARS1 SCRIB YWHAH FMO3 PKN1 DUSP5 CDC34 ZNF431 DYNLRB1 CIZ1 KLHL10 TBCB NABP2 OLAH KCNMB4 RPS27 ZFAND2B FLII PI4KB NGF PM20D2 WNT2B JOSD2 RBM12B ASPA GLYCTK FMO5 FHL5 PHKG1 TTC12 RUFY1 TRIP6 FBXO7 TBCEL ZNF789 ZNF512 MOXD1 ATP6V1F EIF6 IDE CC2D1A CD1D FASTKD1 SHARPIN PLIN2 ACAN NUFIP2 RPA2 FLVCR1 LSM12 SIN3B ICE2 EPS8L2 GSN FLYWCH1 C4orf46 NOCT ZFPL1 ATF3 TMEM47 SMIM29 RASSF2 TMX1 RAD23A ZBTB37 EIF2B2 RNASEH2C ZNF654 SLC35A3 INTS12 CCNG2 CLPP PLCD1 SWI5 EZH1 GAS1 ZNF593 RAB40A GIPC1 TRIM16 TPRA1 SCOC SLC25A46 CAMKK1 TSPO THAP7 HNRNPU CCNL1 HIF1A SAA1 SMARCE1 CDC73 RDH5 UNC45A ELMO1 BRINP2 SYNJ2BP ERCC6L2 FAM219A DEF8 ADPRS H1-10 HCFC1R1 PRMT6 DNAAF9 MSC VIM PGLS RBMXL1 PGAM1 H1-2 AARS2 RSAD1 ITM2A IREB2 RIMKLB EPB41L3 SSPN TRIL POLR3D RHOC H1-4 TRMT10C IFT70A RCE1 HOXA11 POLD1 TSPAN1 SPCS2 APOOL SF3B2 G3BP1 GLCE USP20 TCEA2 PGBD2 GABRE GYS1 ZNF704 TGFBR1 SLC39A8 RNF157 EZR BMI1 DTWD1 UBE2B NICOL1 POU6F1 CCN4 APOL1 NOG DNAJB9 MAD2L2 ZNF207 RAB1B FTL FLT1 STRN4 HNRNPA3 HLF RORB QTRT1 NPAT ZNF708 MXD1 YIPF4 RPS6KA4 MAP7D1 LIN7B ERO1B FBXW4 KIF7 FXR2 UCK1 SHB SEPTIN9 ACHE ATXN3 TSC22D3 ZFC3H1 GLS SERPINB9 ATG14 NHLH1 NFKBIL1 EML2 TCF25 SLC29A2 PIK3C2A INTS15 CARM1 IGSF10 SCRN2 KLHL9 MPI NKAP EEIG2 STON2 TLCD1 DGKD SOCS7 NUS1 RBM42 UBALD2 OGG1 ZNF441 ZNF594 MAPK1IP1L PRDX5 MECOM PEX16 UBA5 NOTCH3 COL7A1 VPS13C ZSWIM3 ATP8B4 SPG21 DYNC1I1 HK1 KIF13B TMED7 GNG11 MXRA5 MICU2 SYNPO TMUB1 PCSK6 CAB39 GABRA5 ANO5 HMGB3 PRSS12 TXNDC16 ECHDC1 ENTPD6 CSRP1 DDB1 PCMTD2 UBQLN4 HNRNPH1 ATAD1 USP46 DCTN2 IGHMBP2 EWSR1 TMEM250 LGALS3 RITA1 GEN1 ZNF346 PHIP LYPD1 SRSF2 MX2 PLEKHG4 SELENOW DCUN1D4 IGFBP2 MYORG ZNF521 SLC16A14 UBTD1 ATM CUEDC2 KYAT1 ACOT8 ELMOD2 ATXN7L3 R3HDM4 OTUB1 SFT2D2 TBKBP1 RPL22 B4GALT6 DDX6 SNX17 H4C6 NEMF ENO1 VMP1 ZNF408 SNAP47 HGS RHOB ACTR1A SLC67A1 SHROOM1 PTCD3 TSLIG3C MRPL17 FAABTP MAGT1 DIAPH1 LPGAT1 CHMP7 SOWAHC PPP6R1 CFAP97 PPP1R3C MLLT10 KCNJ2 EIF3J ZNF117 PLS1 ARID4A VPS50 TM2D2 HSPH1 TRAM1 NMRAL1 DCUN1D1 CAVIN2 SACK1G HTRA4 PCMT1 ABCB5 REXO5 ZBTB44 CDC42BPB ZNF678 FRK TBCK TICAM1 SFRP4 RNF19B DPP8 NFATC1 DVL1 MINDY2 TCF4 RUBCNL NDFIP2 BABAM2 GRK2 TERF2IP DISP2 SLC30A5 SLC10A7 PI15 MAD2L1 ZNF506 LRRC58 NR1H2 PRDM11 A2M GDI1 NSUN5 NPAS1 ANO10 RNF10 NDFIP1 SHKBP1 ISCA1 SPOCD1 QKI TMEM260 ANGEL2 IPO9 UBN2 SFRP2 CIBAR1 DIXDC1 TMED5
Column: mmc1.xlsx-DEG_IGH_NGH-Gene_name
Caption: Multimedia component 1

Genes (128): ATP1B1 CREB3 ATP5F1D MME CREB1 TUBB2B SRSF1 BAIAP2 PFKL DLAT MOB1B PYGB PPP2R1A ACOT1 CYP2R1 PIK3R3 HYAL3 NEU3 GCSH THRA GFUS UCK1 SF3B2 RPS6KA4 SFRP4 CHST7 A2M CD164 PHOSPHO2 CD38 ANGPT4 B4GALNT1 RPS27 BAD CACNB3 WNT2B GUCY1A2 CDKN1A EEA1 ARRB1 YWHAE IGF1 DTYMK ATP6V1F OLAH CAB39 TRAF4 GTF2IRD1 CD40 CALM2 HSPB1 CLTB JAG2 CHST2 POLR1H GSS FMO1 HSD3B7 TRMU ABCA1 HSPA6 AARS2 GLS FZD3 CASP3 CCS BTG3 GSN ASPA GNA11 DGKD EHHADH MAD2L2 HDAC5 PLCG1 MAPK3 DDX5 AKR1A1 ITGA3 RRAS PLD3 PPP1R15A PDGFRA GLCE VAMP7 HK1 INPPL1 PHYKPL TF PIK3C3 IL6 MPG GAMT EOGT DIAPH1 PSMB6 ABLIM3 NOTCH3 PPP1CC CACNA2D1 RAPGEF1 PEX16 ALG8 NDC1 CUL7 DUSP1 RDH5 GABRA5 TBKBP1 PTGES3 POLD1 HSD17B12 GALNT6 ACHE HMOX2 POP7 SMOX STK11 GCH1 DDB1 KRAS SPCS2 KCNMA1 GNB2 CPSF4 RNASEH2C MUS81 NUS1
Column: mmc1.xlsx-KEGG_IGH_NGH-Genes
Caption: Multimedia component 1

Genes (140): EPHX2 EHHADH PDE4D ARRB1 TAF9B PIK3C3 P4HA2 FMO3 MAPK3 UCK1 PYGB CACNB3 GLYCTK PPP2R1A NOG DBT DIAPH1 ACHE F3 ACSL5 KLC2 RFXANK NOD1 COL7A1 ATG14 YWHAE AKR1B1 WNT2B FANCM ATP6V1F FZR1 H4C6 POLR1H CDKN2A POLD1 PGAM1 LY96 PPP1CC DGKQ PFKL STK11 CDKN1A HSD17B12 UBE2B KRAS NDUFC2 GNB2 STX8 BIN1 ABCB5 THRA PRPF38B PRKAG2 PIK3R3 GABRE CTU1 REST CREB1 MOCS1 AP2A2 CREB3 GNB5 CD38 PPP2R5B DGKD ANGPT4 RPA2 FADD PLCG1 HDAC5 ATP5F1D ACOT8 PGLS ZNF274 MME PHKG1 RPL22 AXIN1 B4GALT6 FLT1 MET LPAR6 ZBTB16 RCE1 SV2A RFXAP HSPA6 ELMO1 GSN TUBB2B AP3M1 ITGA3 SCN9A GADD45A BAD GLS SOCS4 APOL1 MECOM EIF2B4 POLR3C RFNG GYS1 KCNMA1 TRIP6 GAS1 GCSH NXT1 FZD3 VARS1 CACNA2D1 B4GALT5 PLXNB3 DDX6 ATP1B1 RAB1B NOTCH3 SEC62 TRAM1 CASP3 ALG6 CALM2 PDGFRA IL6 GNG11 LRRC4C MAPKAPK2 OGG1 SMS CD40 PSMD12 SEPTIN9 EZR MAF CYP7B1 EIF2AK2 GNPDA2 RIMKLB MAP3K8 CAB39
Column: mmc1.xlsx-KEGG_IGH_NGH-Unnamed_6
Caption: Multimedia component 1

Paper: PMC6308911 (part 1 of 4)
